Paper: PMC8261165 (part 5 of 6)
Source: Rummagene, which extracts columns of genes from supplementary tables. Genes are given as human symbols even where the study used another organism, and not in the table's order.

Column: mmc4.xlsx-Module_gene_list-V63
Genes (76): ABCA12, ABHD17B, ADA2, ADAM9, AGTRAP, ANK1, BICD2, BMP1, BRD4, C5AR1, CCDC90B, CDC50B, CEACAM21, CLDN5, CNR2, CWC27, CXXC1, DCAF8, DFFA, DNAH17, DNAJC7, DSCC1, EPAS1, ETF1, ETHE1, FGL1, GLIPR2, GMIP, H2AX, HARS2, KANK1, KIF13B, LRRTM4, MAX, MED4, MOB3C, MPI, MTF2, NDUFA8, NIPSNAP1, NRP1, NSDHL, NT5C3B, P4HB, PAPSS1, PARP15, PHF20L1, PNPO, POC5, PSIP1, PTGER4, RBM48, SCNM1, SEC11C, SLA2, SLC24A4, SLC25A24, SLC26A11, SLC7A7, SMPD4, SRSF8, STK26, SZT2, THNSL2, THOP1, TMED2, TMEM234, TMEM236, TMEM259, TPR, TSPAN3, UQCR11, ZFX, ZNF154, ZNF32, ZNF326

Column: mmc4.xlsx-Module_gene_list-V64
Genes (77): ABCC5, ACP1, ADGRE2, ALG1, AMPD3, ARHGAP12, ARMC10, ATG7, CARD19, CCND1, CDO1, CLUH, CNOT1, COX6C, CRIM1, CTC1, CTSG, CTSO, DNAJC25, ECE1, EHD4, FAAH, FGFR1OP2, FHL2, FYTTD1, GOLGA8A, HDGF, HRH4, JAML, KCNJ10, KLHL34, KLRK1, LGALSL, LRRC20, MACF1, MCM3AP, MKRN1, MRPS18C, MUC20, NCF4, NGDN, NMNAT1, NOMO1, NRP2, OXA1L, PDXP, PHC3, PMS1, PNMA1, POLR3K, RAB4B, RBM38, RNF125, RNF126, RP2, RPL22, RRAGA, SECTM1, SEMA4A, SERTAD1, SLC18B1, SLFN13, SMC2, SMIM11, SRRT, SRSF1, STUB1, TMEM121B, TMEM65, TTC31, UNKL, VARS2, YBEY, ZDHHC23, ZNF174, ZNF227, ZNF611

Column: mmc4.xlsx-Module_gene_list-V65
Genes (77): ACTR6, ADAM23, AHNAK, ANAPC2, ANAPC5, ANKRD27, ATAD5, BKGD, BSCL2, BTBD1, CCN2, CDC25C, CDK11B, CDK5R1, CFAP36, CLDN23, CLOCK, CPAP, CUL2, CXCL16, CXCR2, DEGS1, DRG2, EDA, EIF2AK1, FEZ2, FMO5, GATB, GET3, GFPT1, GPX4, GRAP2, HLA-DMB, HMBS, HOXA5, IL6R, KIF23, MCCC1, MCM3, NAP1L1, NDEL1, NMBR, NMT1, OARD1, PLEC, PNPLA8, POLA2, PPP2R2D, PRKAG2, PRRT2, RASSF4, RDH5, RNF122, RNF19A, RRP1B, RSPH10B, SETDB2, SGPP1, SLC17A5, SNX8, ST7, STK17B, STX2, STX6, TAF13, TBCC, TCL1A, TENT5C, TRIM9, TYW3, VTA1, ZBED8L, ZBTB18, ZFP91, ZNF184, ZNF500, ZNF524

Column: mmc4.xlsx-Module_gene_list-V66
Genes (76): ABCF1, ABCF2, AKR1A1, ANO8, ARL4A, ASGR1, BET1L, BRWD1, C1RL, C3AR1, CCNB1IP1, CDC50A, CENPH, CLIP1, COPA, CSNK1G1, DDX18, DENND2C, DYNLL2, E2F2, EFEMP2, EIF2AK3, FAM241A, FBXL19, FYN, GLUD1, GPATCH3, HRH2, IDE, ITPRIPL1, KCNJ4, KLF12, LGALS4, LRFN3, MIA2, MRPL13, MSR1, MTURN, NAIF1, NCAM2, NUDT4B, OCIAD1, P2RY13, P4HA1, PDPK1, PDZD4, PFDN5, PLD3, PLGRKT, PPIG, PRPF31, PRRG4, PTPRO, PWWP2A, RAB31, RAVER1, RBL1, RFC5, RPS6KA1, SACM1L, SAXO6, SLC25A11, SLC31A2, SOCS5, SULT1A1, TAF1C, TBC1D3C, TIMM21, TRIM69, UFC1, UGP2, WSB1, ZBTB39, ZNF189, ZNF7, ZNF784

Column: mmc4.xlsx-Module_gene_list-V67
Genes (80): ACER3, ACO2, ADCK1, ADIPOR2, ARL16, ASGR2, ATG9A, ATXN7L3, BMF, CDK10, CDT1, CEP162, CHM, CNTROB, CRIM1, CSF2RA, CSNK1E, DRC7, DUSP12, EAF1, EDARADD, EFTUD2, EIF3J, ESCO1, FAM120A, FAM76B, FBXL5, FBXO44, GALNT10, GANAB, GMPPB, GPAA1, GRM5, HLA-DQA1, HNMT, ITGAX, KLHDC2, KRT75, LARP4B, LEPROT, LIN7C, LYST, MGST1, MRPL40, MRPL49, MYNN, NAPB, NPRL3, NUP205, NUP37, PGLS, PGM2, PRKRIP1, PTPN13, PURA, REPS1, REV3L, RFX3, RNF123, RNF149, RNF187, RNFT2, RPL9, RPRD1A, RSF1, SDHD, SIAH1, SLC27A3, SLC7A11, SLCO1A2, SMTN, STAM2, THAP7, TLR2, TRIM37, TSPOAP1, TSR2, UGDH, ZC3HAV1, ZNF79

Column: mmc4.xlsx-Module_gene_list-V68
Genes (78): ACBD3, ALKBH8, AVP, BOD1, CA4, CBFA2T3, CCDC34, CD163, CD47, CD9, CHMP2B, CLINT1, COG4, COMMD1, CRLF3, CXCR4, DARS2, DNM2, DYRK4, F8, FAM177A1, FBXO3, GPR137B, GPR157, GTPBP3, GZF1, HACD1, HIC2, HSPH1, ICE1, IFNGR2, INF2, ITPKB, KAT5, KIF20B, KPNA5, LEMD2, LIN54, MAP1LC3A, MAPKBP1, MEF2C, MEOX1, MFSD1, MPC1, MRPL50, MT1M, NAXE, NLGN3, NXT1, OPTN, PHLPP1, PLB1, POMT2, PPP1R18, RFC3, RFX1, RNF8, SELENOW, SLC39A11, SQOR, SRRM1, STK11, SUN1, TBCEL, THAP6, TIE1, TM4SF20, TMEM154, TMPRSS9, TNFRSF10C, TSPAN33, TTC13, TTC8, TTLL3, ZFP69, ZFPM1, ZNF772, ZNF830

Column: mmc4.xlsx-Module_gene_list-V69
Genes (73): ABTB2, ADAM9, APIP, B3GALNT1, BRPF3, BSG, CAMK2N1, CATIP, CBX5, CCNF, CDAN1, CEP131, CZIB, DCAF6, DDX21, DHTKD1, DHX57, DICER1, DYRK1B, EGF, FAM3A, FIRRM, FMO2, GABARAPL2, GLRX2, GOT2, HMGCS1, IER2, IL5RA, LDLR, LRP1, MEAF6, MEX3C, MMGT1, MYCBP2, NAT1, NDN, NEU1, NINJ2, NUP214, OGDH, OGN, OLR1, PGM5, PM20D2, PNO1, PNPLA6, PTEN, RASSF7, RBM18, RIN2, RING1, RNF135, RPL34, RPL7, SLC16A5, SLC39A10, SLC3A2, SMC4, SNX11, STAM, STT3B, SYK, TERF1, TIGIT, TNFRSF12A, TOPBP1, TUBD1, UBXN2A, WAC, WBP4, ZNF174, ZNF93

Column: mmc4.xlsx-Module_gene_list-V70
Genes (72): ABCA6, ALDH3B1, ARHGAP26, ARHGEF12, ASMTL, ATMIN, BAZ2B, CACUL1, CADM4, CASP7, CCDC106, CD274, CHD1, CKLF, CLEC16A, CLEC4F, CMTM2, CMTM5, CTDSPL2, DAPK1, DCAF12, DDX51, DNAAF5, ECI1, FAM156A, FIZ1, FLYWCH1, FYN, GAS7, GEMIN4, GGT7, GLOD4, GRN, HBP1, IL6ST, INPP4A, IRAG1, JAM2, KCNA3, KIF15, LANCL2, LRR1, LY86, MEF2A, METTL4, NFATC3, NONO, NRROS, OR2T35, PBK, PHAX, PLAGL2, PLXNA3, PRPF39, RNF145, RPS20, RTN3, SETD5, SLFN12, SPATC1L, SRXN1, SUGCT, SYNPO2, TNFRSF1A, TRPM7, USP16, USP25, VKORC1, VPS45, ZMYM6, ZNF442, ZNF653

Column: mmc4.xlsx-Module_gene_list-V71
Genes (72): ACE, AGER, AK2, ALAS1, ASB6, ASL, ATRAID, BCL10, BORA, C1orf162, CAB39L, CDH9, CEBPB, CLN3, DCAF6, DCUN1D5, DNMT3A, DOLK, EIF1AX, ERLIN1, FBXO22, FBXO34, GFUS, GRHPR, HSP90B1, JAM3, KLC2, LILRA5, MARS2, MDM2, NT5M, OGFOD1, PCCB, PEX13, PLXNB2, PRKAR2B, RAB5A, RAP2A, RBM4, REEP6, RER1, RFLNB, RGS12, RHPN1, RIN3, RPLP2, RTL10, SAP30, SDC2, SECISBP2, SNTB1, SPAG1, SPG11, SPP1, SSRP1, STK25, SYT11, TDP2, TLR1, TLR4, TRIM39, TRMT13, UBTD1, VWCE, WDCP, WDR83OS, ZDHHC5, ZDHHC7, ZNF658, ZSCAN2, ZSCAN5A, ZZEF1

Column: mmc4.xlsx-Module_gene_list-V72
Genes (66): ABLIM3, ADCK5, BCAP31, BOLA1, CACNG6, CASP9, CCDC43, CLASP2, CTSA, DCAF7, DYNLT3, ELP6, ENPP7, FBXO4, FICD, FMNL1, FOXM1, GLT1D1, GTF2F1, HBG2, ICA1L, IFNLR1, IRF2BP1, JAG1, KMT2C, LILRA3, LILRB3, LMBRD1, LRRC41, MAD1L1, MAP7D1, MASTL, MORC3, MTFP1, NAP1L2, NIN, NTHL1, PDCD11, PDE9A, PILRB, POLR1C, POLR2C, PPP1R16A, PTPRC, RELT, RPL27, RRAGD, SBNO2, SDF4, SETMAR, SLAMF8, SLCO2B1, SMARCA4, SNX6, TMTC2, TRAM1, TRMT1, TSHZ3, TSPAN32, UXT, WSB2, ZCCHC8, ZNF207, ZNF335, ZNF35, ZNF407

Column: mmc4.xlsx-Module_gene_list-V73
Genes (70): ABCA1, ABI2, ACCS, ALKBH3, AMACR, ANAPC4, ANKRD13D, ANKRD40, ARL2BP, ATP5IF1, ATP6V0B, BECN1, CDC25B, CDC42, CDK5RAP1, CEP120, CHAC2, DCTN2, DGLUCY, EI24, EIF4E2, EXOC1, FBXO5, GOLGA7B, GOLPH3L, HLA-DMA, HLA-DOA, HNRNPH2, HOXB6, HPS3, HSPA14, KLHL17, KRT80, LILRB2, LIN7A, LSP1, MAP3K2, MC3R, MSL3, NAP1L1, NBPF10, NDUFS8, NF1, NFU1, PDE4D, PDLIM7, PFKM, PHACTR2, PKD1, PRSS21, RALGPS2, RNF44, SKA1, SLBP, SLC7A11, SOS1, SPA17, SPEN, SRPK1, STRAP, TBC1D10C, TDG, TESC, TMEM175, TNFSF4, TXNL1, UBE2M, UCP3, UHRF2, USP7

Column: mmc4.xlsx-Module_gene_list-V74
Genes (67): ACTR5, ACY3, ADAM9, BMP2K, BTLA, C11orf68, C3orf18, CADM1, CASP8AP2, CCND2, CHIC2, CRTC2, DENND6A, DUSP4, ERGIC1, ESF1, F2RL3, FAM135B, FANCD2, GAB2, GPER1, HDAC2, HLA-DOB, HNRNPLL, IPCEF1, JAM3, KLHL27, LILRB1, MIS12, MRPL27, MTCL2, NBPF9, NCF4, NDFIP1, NME3, OSBPL9, PDCD5, PHLDB2, PKIG, PLEKHB2, PPP4C, PTAFR, PTBP3, RAB11FIP3, RMND5B, RNF111, RPLP0, RSBN1, SAR1B, SCFD2, SMIM7, SPAST, SPPL2B, STAG1, STEAP4, STK24, SUMO2, TBCCD1, TEX261, TM7SF2, TMEM62, TNFRSF18, TOMM70, UBE2O, UQCRQ, ZNF333, ZNF439

Column: mmc4.xlsx-Module_gene_list-V75
Genes (63): ABCA6, ABCF2, ABHD12, ARHGDIA, ARMC1, ASTN1, BLVRB, BRD10, CH25H, CHTF8, CLEC7A, CLIP1, CYB5B, CYP2E1, DDAH2, EGLN2, EML3, FAF1, FASTKD5, GABPB2, GLO1, GLT8D1, GMNN, GNAZ, GPHRB, HLA-DMA, IL13RA1, KDM1A, KRAS, MANBA, MBNL2, MTMR9, NCOA2, NTAN1, PIK3R1, PJA1, PLEKHG2, POLG2, PRXL2A, RAB27A, RAB5C, RABGGTB, RBM7, RELB, RTN3, SERINC5, SLC1A4, SLC25A6, SLC5A3, SPAST, SPNS1, SRP54, ST3GAL4, STN1, TAS2R10, TECPR2, TICAM2, TLR8, VCF1, ZMYM2, ZNF195, ZNF223, ZNF766

Column: mmc4.xlsx-Module_gene_list-V76
Genes (61): ADAP1, ARID2, BAZ1A, BCAP29, BRCA1, BRIP1, CACHD1, CCND3, CCR4, CDKN2AIP, DCAKD, DDHD2, DDX56, DNMT3A, DOLPP1, ETFA, ETFDH, FAM91A1, FBXW9, FKBP3, FLCN, FSTL1, FXYD1, GCA, GOLM2, GORASP2, HLA-DPA1, INTS2, KRCC1, LNX2, LRP2BP, LSM1, LYVE1, MOGAT2, MRPL14, MSR1, NBEA, NT5DC1, NUCB2, P2RX1, PDK3, PPP1R3E, PPP2R2A, QPCT, RAB6A, RNF10, RPS12, SERTAD3, SHMT2, SIRPD, ST8SIA4, STARD3, SYVN1, TLE5, TM9SF1, TOP2A, UBAC1, VSIG8, ZMAT4, ZNF580, ZNF692

Column: mmc4.xlsx-Module_gene_list-V77
Genes (58): ACE, AKIRIN1, ANKRD10, ANXA11, ARHGAP19, ARID5B, ATP13A1, BRMS1L, C1orf159, CD19, CHI3L2, CHPF, DCP1B, DDIT3, ELP3, EMC7, FCGR2A, GAK, HPSE, IFRD1, ING1, KIR3DL3, LIPT1, LSM8, METTL9, MSRA, NDC80, NUP153, NUP42, P2RX7, PEX3, PIK3R6, PLVAP, RANBP6, RBBP9, RFTN1, RGS12, RNF130, S100A9, SHARPIN, SLC26A7, SLC45A3, SMARCE1, SNX3, SSBP4, SSR2, TCF19, TNFRSF14, TRAP1, TTC39B, TUBB1, TUFT1, UBR5, VPS4A, VRK1, VSTM1, ZC3H12B, ZNF514

Column: mmc4.xlsx-Module_gene_list-V78
Genes (59): AGPAT3, AP1B1, AP2A1, ASIC1, ATM, AXIN1, BHLHE40, BMS1, BRI3, C9orf85, CAAP1, CD3D, CDC6, CHI3L1, CMTM4, COPS3, DDX19B, EHMT2, FAM174A, GNG11, GPR35, GSTO1, HERPUD2, LAMP2, LDLRAD4, MCEE, MCRS1, METTL5, MGAT3, MPHOSPH8, MTHFR, MYO5A, NIBAN1, NPAS3, NSL1, NXNL1, PCNA, PILRA, PPM1H, RAB24, RAPGEF6, RBL2, RDH11, RNASEH2B, SART1, SLC24A1, SLC39A3, SMG5, SPC24, SPG7, SSB, TMCO1, TNFRSF6B, TNK2, UBAC2, UBE2F, USF2, ZNF213, ZNF573

Column: mmc4.xlsx-Module_gene_list-V79
Genes (59): AKAP8L, CA5A, CD3E, CDC7, CEBPG, CHCHD7, CLTCL1, CSNK1A1, CTR9, CYP4F2, FAM234B, FCRL3, GFOD1, GNG5, GRB2, GRINA, ISCA2, KCNH8, KCTD5, LARP1B, LONP1, LRR1, MSRB1, MXD3, NBR1, NDUFS4, NFAM1, NFE2, NOP2, PARP2, PCED1B, PDE5A, PPIE, PTPN6, RLF, RNF141, RORA, RPP25L, RPS6KA4, SERBP1, SLAMF8, SLC16A11, SLC35A2, SND1, SPC25, SUSD6, TACR3, TCF7, TEP1, TMEM115, TRABD, TSR1, TULP2, UBE2K, UTP15, WDR45, WDR45B, YIPF3, ZNF502

Column: mmc4.xlsx-Module_gene_list-V80
Genes (52): ACTR2, ANK2, ANKRD28, ARL5A, ATP13A3, BTK, CCDC47, CDC20, CDIP1, CHAC2, CR2, CYP4F3, DNAJA3, DNTT, EIF3E, GNL2, GPANK1, ISY1, KBTBD4, KLF6, MBNL3, MICAL1, NARF, NECAP2, NUSAP1, PIP4P2, POLR2E, PRPF38B, QSOX1, RAPGEF1, RBBP7, RCC2, RIPOR2, SAXO6, SENP2, SERPINB6, SH3BGRL2, SLC1A3, SUPT4H1, TEPSIN, TIPRL, TNS3, TRIM37, TRIP6, TRMU, TSC1, VPS28, ZHX1, ZNF175, ZNF280D, ZNF585A, ZNHIT6

Column: mmc4.xlsx-Module_gene_list-V81
Genes (57): ASB3, B3GNT5, BCL9L, BMP6, CBLL1, CCNC, CD3G, CDK1, CFAP46, COL4A3, CXorf38, CYP2R1, DNAAF3, DOCK2, FCGRT, FUNDC1, GBF1, HLA-DQA1, HNMT, IFT46, IFTAP, IL13RA2, IQCC, ITGAE, KIF21A, MAP3K5, MAP4K5, MED1, METTL26, MRPS27, MS4A6A, MZF1, NFE2L1, NPSR1, OSBPL7, PDGFC, PHPT1, PPIL3, PRMT7, PROSER1, PSTPIP1, PYCARD, RACGAP1, RHOT1, RNF115, SEC61A1, SORBS3, SREK1, TLR9, TMEM156, TNFSF13, TPGS2, TRAK2, UBA7, USB1, WDR55, ZFAND6

Column: mmc4.xlsx-Module_gene_list-V82
Genes (53): ABCG1, AFG3L2, ASPM, ATP6V0C, BTBD1, CCT3, CLIC1, CRYZ, DPH7, EBPL, EIF3K, ERAL1, FCGRT, GCA, HYLS1, ICOSLG, IDH3G, IMPG2, LRRC8D, MAP6D1, MICU2, MTPAP, NAB1, ORC6, PABPC1, PABPN1, PEAK3, PHF20, PHTF2, PIDD1, PPP1R15A, PQBP1, PXMP2, RAB28, RAB31, RAF1, RBM12, RMI2, SAFB2, SALL2, SCRN2, SIL1, STK39, THBS3, TIAL1, TNFRSF11A, TNRC6B, UQCRH, VPS37A, VPS39, ZNF124, ZNF281, ZNF564

Column: mmc4.xlsx-Module_gene_list-V83
Genes (47): ACADS, AGAP2, ALS2CL, ANAPC16, ASAP2, ATP1B3, BCAR3, CASP4, CD1D, CYP4F3, EP400, ERCC6L, EXOSC10, FCN1, GLIPR1, GSK3B, HSP90AA1, IKBKB, ISCA1, KIAA0319, LMAN1, LRRC19, MOSPD3, NACA2, NDUFB10, OSGEPL1, PAQR3, PIGM, POR, PSPC1, RAB27A, REEP5, RIPK1, ROPN1L, RUVBL1, SENP6, SLC35D2, STARD7, SYMPK, THAP11, TLR7, TRIM28, TRMT61A, TSFM, WDFY1, YIPF5, ZNF593

Column: mmc4.xlsx-Module_gene_list-V84
Genes (52): ALDH16A1, APEX2, C18orf54, COX5B, CRISPLD2, CSF2RA, CSRP1, DBP, DDIT4, EXOSC7, FSAF1, GIN1, GPR45, GRSF1, HLTF, IL12A, IMP3, KNTC1, LRPAP1, LTB4R, MAP2K3, MFSD1, MMRN1, MRTO4, NEK7, NFYC, NPAT, OFD1, PCBP2, PTPN11, RPL32, RPP38, SLC61A1, SSR4, TFEC, TMEFF2, TMLHE, TOM1, TUBGCP4, UXT, VAMP3, VAV3, WDR12, ZDHHC1, ZFYVE26, ZNF180, ZNF274, ZNF419, ZNF605, ZNF646, ZNF649, ZNF669

Column: mmc4.xlsx-Module_gene_list-V85
Genes (50): ARL6IP4, BAP1, BTN3A3, CA5B, CENPL, CKS1B, CLEC12B, CNST, COPB2, CORO1C, CX3CR1, CYBA, DCLRE1C, DIPK1B, DOK3, ENTR1, FAM184A, FBXO30, FEZ1, FUOM, GIGYF2, ISOC1, ITM2C, KBTBD6, LEMD3, MKKS, NBPF1, NKAPD1, PHF3, PTGES3, RAD17, RHOF, SACK1D, SEC23B, SLC24A4, SLC25A25, SLC35B2, STMN1, STX3, SYTL1, TENT4A, TIMCC, TMEM9, TSPYL5, TSSC4, VHL, VNN2, WDR83, WEE1, ZNF672

Column: mmc4.xlsx-Module_gene_list-V86
Genes (49): ARL6IP5, BOLA2, BUB3, CAPN5, CDIN1, CDK5, CDKAL1, CPD, CRELD1, CRISP3, CUEDC1, EFHC1, EIF4B, EP300, FAM24B, FLOT2, FOSL2, GIMAP8, GLRX, H2AC11, IGSF6, IRF2, LRPPRC, PCDH10, PEX5, PPP4R2, PRIM1, PRKX, PRR4, PTGIR, PTPN23, PTPN9, SAC3D1, SAT2, SCOC, SLC12A2, SLC25A3, SLC43A3, SLF2, SMDT1, TEF, TERF1, TFB2M, TP53I13, TUBG1, YWHAZ, ZFAND2B, ZFC3H1, ZNF512B

Column: mmc4.xlsx-Module_gene_list-V87
Genes (52): ARF3, ATRAID, BAIAP2L2, BARD1, BTC, CD1C, CERS6, CRK, CSNK2A1, CTCF, CTSK, DPF2, DTL, ELOVL3, FAM43A, FGD3, H2AZ1, IL7, ISCU, MANEA, MAPK1, MCM7, MICU1, MRPL1, MRPS7, MS4A6A, MSTO1, NEUROG3, NIPSNAP3A, NSMCE2, QTRT1, RAD54L, RANBP1, RIN1, SDHAF3, SH3BP4, SPRR1A, TAGAP, THUMPD1, TLR5, TRAPPC6B, UBA1, UBIAD1, VKORC1L1, WDR36, XRCC3, YEATS2, ZFP64, ZNF317, ZNF438, ZNF600, ZNF644

Column: mmc4.xlsx-Module_gene_list-V88
Genes (50): ADGRV1, ALG12, ARV1, BCLAF3, CAMSAP2, CD164, CNEP1R1, COX11, CRELD1, DIPK1B, EZR, FANCI, FOXJ3, FTSJ1, GMEB2, H4C15, HNRNPAB, ICA1, MCPH1, MIA3, MINK1, MMP25, MRPS35, MYO9A, NBEAL2, NTRK1, P2RY2, PKD2, PPIB, PRDM1, PRKACB, PRPF19, PSMB3, RNF103, RTN1, SERPINF1, SLC35F6, SRSF5, STK16, STX2, TLE4, TMEM230, TMLHE, TNPO2, UBE2V1, WFS1, YTHDF2, ZBED1, ZBTB34, ZNF559

Column: mmc4.xlsx-Module_gene_list-V89
Genes (42): ADAM15, ADGRE2, AGTR1, ARFGAP3, ARL6IP4, BBX, BCL7C, BCS1L, CCDC136, CCDC150, CNOT2, COPS7A, DCHS1, DPH2, FBXO46, GCHFR, GOLGA7, GPATCH4, GTF2E1, HELLS, IL2RG, ILF2, KCTD9, KRTCAP2, MEFV, NQO2, NUBP1, PHC2, PHF5A, PREPL, PSMA5, PSMB1, RAB18, RABL3, RHEB, RSAD1, SLC25A42, SLC40A1, SLC52A2, SSR2, TMOD4, TRIM46

Column: mmc4.xlsx-Module_gene_list-V90
Genes (41): ACAA1, AK5, ANAPC1, BIRC6, CD19, CHTF8, CKS2, CORO7, CREB5, DPM1, FOCAD, GAS2L1, GATM, HMCES, IQGAP2, IREB2, LMOD3, MDC1, NEFH, POLE, PPA1, PSMA2, RASSF4, RBBP8, RDH16, RNF144A, RPF2, SCAF4, SCLY, SLC16A3, TANK, TMED4, TMEM131L, TMEM207, TOP3B, USP15, VAMP8, VTI1B, VWA5A, WAC, WIPF2

Column: mmc4.xlsx-Module_gene_list-V91
Genes (43): AKNA, AKR7A2, ANO10, ARHGAP42, ATAD1, CCL28, CCR2, CFAP298, CFAP45, CHST12, COX5A, CYTH4, DNAJC14, EEF1A1, EI24, EVI5, GRN, HDDC2, HNRNPH1, IL1RN, LY96, MCM6, METTL21A, MRPL43, MTPN, NFXL1, NMRAL1, NOL7, PREX1, PTTG1, PYCARD, RIC8A, SON, SULT1A3, TIMM8A, TROAP, TUT1, UBE2H, UPK3B, UST, WHR1, ZDHHC20, ZNF529

Column: mmc4.xlsx-Module_gene_list-V92
Genes (47): ABRAXAS1, ANKRD49, ASIC1, AZIN1, BCLAF1, BLVRB, BRI3BP, C1QTNF6, CCZ1, CD72, CSGALNACT2, DDX17, DMAP1, FAF2, GNPNAT1, GPS2, IGFLR1, IMPA2, INTS3, KBTBD2, KNTC1, LRRC57, LYRM1, MACO1, MIIP, MRPL24, PCBP4, PEX19, PPFIA4, PTPRE, RBM42, RNF138, RPUSD4, SH2B1, SLC22A5, SLC25A5, SLC31A2, SLC35A2, SPOUT1, SWAP70, TP53RK, UAP1, UBR7, UHRF1, ZNF235, ZNF667, ZNF800

Column: mmc4.xlsx-Module_gene_list-V93
Genes (44): APAF1, BUD23, CASP3, CCAR2, CCDC167, CCDC191, CRK, DCAF10, DCAF11, DDIAS, ERP44, FEN1, FOLR3, GH1, GPRASP2, HMG20A, ITGAX, MAP4K4, MED13, NANS, NDRG2, NXPE3, PAK2, PIP5K1C, PPP2R3A, PSMC3, RARA, RIOK3, RPL37, SEC24C, SIGLEC9, SKP2, SMYD2, SUB1, TAFA1, TAMALIN, TARS1, TRUB2, TSHZ1, TSLIG2, TUBA1C, UGT2A3, ZNF18, ZNF671

Column: mmc4.xlsx-Module_gene_list-V94
Genes (43): AASDHPPT, ADGRD1, APH1B, ATRN, AZU1, C2CD2L, CALN1, CCDC97, CDK9, CELF6, CHAMP1, CLK1, COQ7, CTSF, CXCL16, DPAGT1, DYNC1I2, FOXO3, GALNT1, HERC1, KDM2A, LDB1, MAPKAPK2, MEF2A, METAP1, MINPP1, MS4A6A, NFATC3, OR11A1, PCBD1, PERP, PIMREG, POP1, PSMC2, RLIG1, SERPINA1, SETD3, SLC25A14, TACC3, TIMP1, TMEM134, USP5, ZNF526

Column: mmc4.xlsx-Module_gene_list-V95
Genes (43): ADI1, AQP3, BCL7B, CDK1, CSF3R, DBF4, DNAJC5, EVA1B, FOXO1, FYB1, HDHD2, HELLS, IL13RA1, LMTK1, LTBR, MAP4K2, MTAP, NCLN, NOTCH4, NT5C, OMG, PAOX, PIGP, PIGQ, POGLUT3, PTER, RALB, RER1, S100A4, SAR1A, SLC37A1, SOAT1, TLR10, TMEM106C, TNPO1, TRNT1, TSC22D3, UBE2I, UTP14A, VWA7, WDR73, ZNF486, ZNF76

Column: mmc4.xlsx-Module_gene_list-V96
Genes (40): AARS2, ADRA2A, BIN3, CCL7, CD300C, CD93, CLNS1A, CSMD1, EIPR1, ETV6, EXOSC9, FAM174C, FGL2, GNG7, HMOX2, IFT172, MMADHC, NUP50, PKD1L2, PLCXD1, POLR2G, PRPF3, PRPF4, PYCR2, RAD51, RCC1L, RNF24, RRN3, S100A10, SDE2, SDF2L1, SH2B2, SLC29A2, SLC9A6, TBC1D22B, TPST1, UBAP2L, UBE2D2, VPS37B, ZNF25

Column: mmc4.xlsx-Module_gene_list-V97
Genes (40): APMAP, BCKDHA, CDC45, CDKN2C, CELF2, CEP131, CHCHD1, CHTOP, CPSF1, CXCL14, CYP4V2, DEGS1, DISP1, DOP1B, EBAG9, FUBP3, GINS3, GLI4, GPI, HENMT1, KLF11, KSR2, LAT, LYAR, MDH1, MRPL12, NAGK, NRIP3, PA2G4, PNMA6A, PRDM2, PTTG1IP, RETSAT, RIN2, RPL15, RPRD2, SH3PXD2A, TNFAIP2, TRPC7, ZNF366

Column: mmc4.xlsx-Module_gene_list-V98
Genes (36): ABITRAM, ADGRE1, ARFGEF2, BTRC, CCR6, CD14, CDK11A, CHD1L, DCTN3, DDX27, DEDD, DUSP18, ELSPBP1, ESYT1, IL10RB, KIAA0513, KIF20B, MTFR1L, MTHFSD, MXD4, MYL12A, PGAM5, PIGV, PLAA, POLA2, RARRES2, RINT1, SNRPC, SSR2, TSPO, TSPYL2, USP1, USP39, YTHDC2, ZNF324B, ZPR1

Column: mmc4.xlsx-Module_gene_list-V99
Genes (38): ADSS2, ATP5ME, CAPN3, CCZ1, COPE, CRADD, DSTYK, EBP, EIF1AX, EXOSC1, GABRA5, GALNT11, GTSF1, HDHD3, INO80, ITGAM, KDM4B, KIF20A, LY86, PLXNA1, POLA2, RAD1, RBM12, RFNG, RFX2, RNASEL, RRP9, SDHC, TGDS, TMCC3, TMX2, TPR, TRIM47, VANGL1, VAV1, WNT10B, WWP1, ZNF551

Column: mmc4.xlsx-Module_gene_list-V100
Genes (38): ADGRF3, ARHGEF10L, ASPSCR1, BRK1, C19orf44, CAMLG, CLIP4, COQ3, EDF1, EXOSC10, HLA-C, HOXA7, JOSD1, KLC1, LAT2, MED10, MKI67, MTFMT, MVD, NDUFS6, NME8, NUP107, OSBPL8, PLP1, PLXNB2, PPP1R3B, SDF2, SIRPB1, SLC25A15, SLC26A2, UBE2D4, UGGT1, ZBTB20, ZC2HC1A, ZC3H8, ZNF337, ZNF467, ZNF517

Column: mmc4.xlsx-Module_gene_list-V101
Genes (33): ALOX5AP, ALYREF, ASCC3, CD79B, CNIH2, EIF3L, ETFRF1, EXTL3, FLOT1, HNRNPF, KIF4A, LMNTD2, MACF1, MAGEF1, ME3, MRPL51, NDUFA13, NFX1, OSCAR, PLEKHA5, POLA1, PPP2R3B, SLC25A40, SLC39A7, SNX1, SORT1, SPATA7, STIL, TGFBR1, TMEM60, VIRMA, ZNF2, ZNF207

Column: mmc4.xlsx-Module_gene_list-V102
Genes (34): ACSL4, AIF1, BCL2L12, CDK2, CEP83, CLCA4, COL6A2, DEK, DENND4A, DIP2B, FN3KRP, GBGT1, GNAI2, HEATR5B, IL1RAP, INTS6, KLHDC1, LILRB3, MAD2L1, MAN2A1, MGAM, NDUFA12, NUDT3, PPP3CA, SPRYD4, STAMBPL1, TGFB3, UBAP2, UCKL1, VAMP4, VMA22, ZBTB22, ZDHHC6, ZNF136

Column: mmc4.xlsx-Module_gene_list-V103
Genes (32): ADORA2A, AKR1B1, BTK, C10orf88, CALM3, CCNE1, CD79A, CENPB, CNN2, DCANP1, DHFR, DHRS13, DHX33, DUT, FCGR2B, GPD1L, HCFC2, ITPRID2, KIFBP, LILRB2, LMTK2, MED7, NWD2, PIGO, RAB38, STRIP1, THEM4, TMEM9B, WDR97, YES1, ZFAND2A, ZSCAN25

Column: mmc4.xlsx-Module_gene_list-V104
Genes (32): ALG5, ANKMY1, APOBEC3F, ARHGEF18, BCL11A, BIRC5, CEACAM1, CLRN1, CNR1, CNTRL, DUSP1, GSDME, HEMK1, IFNAR1, KIF1B, LILRB1, LPCAT4, NCF2, OTUB1, P4HTM, PLEKHM2, PPP2R5C, RARS1, RASSF3, RFC1, RGS18, SAPCD2, SNRPA, TIMM8B, TNPO3, TRIB3, ZNF621

Column: mmc4.xlsx-Module_gene_list-V105
Genes (29): ACAT2, AHNAK, CEACAM6, CEP55, CLEC7A, DMRT1, E2F3, ECD, EIF4A2, EPHA3, EXOC6, GNE, HPF1, KMT5C, KRTAP10-2, LONP2, LSP1, MAP3K20, MED30, MOB4, NCF1, PELO, PSMD8, SNTA1, SPPL3, UBR2, VPS25, WDR86, ZKSCAN2

Column: mmc4.xlsx-Module_gene_list-V106
Genes (28): ARMC5, ASPNAT, BCOR, CCNE2, CD63, CDKN2D, CYBRD1, FBXO38, FOXRED1, HAPSTR1, HDAC1, HIKESHI, MRPL39, MYCL, NDUFAF6, NOC4L, PLEKHG1, RNF20, RRM2, RWDD3, SAMD10, SLC30A10, TACSTD2, TCEAL1, TTF2, UBE2E1, XXYLT1, ZNF432

Column: mmc4.xlsx-Module_gene_list-V107
Genes (31): AP4B1, ARID3A, BMX, CCR1, CHAF1B, CLPTM1L, COMMD9, CRTAM, CTNS, DNHD1, ESD, EXO1, GFM1, HOXD3, IL1RAP, ITFG2, KDELR2, KPNA4, LYN, MAPK1IP1L, NDUFS3, PISD, SGCE, SNX5, SPC25, STOML2, TBC1D15, TBC1D31, TIGAR, TMIGD2, WNT7A

Column: mmc4.xlsx-Module_gene_list-V108
Genes (28): ANKRD33, ATP2A2, BTLA, CAP1, CD302, CDK14, FAIM, GTF3C5, LRRC47, MRPS28, MYDGF, OSTC, PBX3, PCMT1, PLXDC2, PRC1, PSMA4, RCOR3, RNF25, SKIC2, TIMELESS, TMEM160, TRIM3, TTC5, VPS54, ZBTB18, ZNF512, ZNF626

Column: mmc4.xlsx-Module_gene_list-V109
Genes (29): ARPC3, ATG4C, CHRNB4, COG6, CRYZL1, CYGB, DIP2C, EFCAB14, FAM217B, G0S2, GRPEL1, HMGB2, JDP2, MTFR1, PMPCB, PRIMPOL, PTAFR, RDH10, RMDN3, RNF130, RPS19BP1, SLC35F2, SPEG, SYPL1, TIMM29, TOR1A, USP37, VAMP2, ZNF217

Column: mmc4.xlsx-Module_gene_list-V110
Genes (24): AACS, ADAT2, ARF4, BCORL1, FASTKD4, HAUS4, HCK, HROB, IQGAP1, JAM3, KRT86, MRPL58, MVP, PAICS, PCDHB10, PDSS2, PRKAA1, PSMB4, SACK1D, SKIC8, TBCE, TCF12, YTHDF3, ZFP3

Column: mmc4.xlsx-Module_gene_list-V111
Genes (27): ARL13B, ARPC5L, COQ8B, DNA2, GLA, GLE1, HSPD1, KPNA2, LARGE1, MRGBP, PCDHB16, PCYT2, RAB3IP, RNF6, RPL39L, S100A11, SMYD5, SRSF3, STAB1, TMEM167B, TMX4, TNS3, TSC22D2, UBE2G2, USO1, VNN2, ZNF142

Column: mmc4.xlsx-Module_gene_list-V112
Genes (27): ATG101, BAZ1B, CCNA2, CD55, CEACAM8, CHMP2A, CLCC1, COP1, ERN1, ILK, KLHL12, MCUB, P2RY13, P4HTM, PCDHB15, PDE6C, PFN1, PGBD2, RPP40, RRP7A, SGSH, SLC31A1, TUBGCP5, VNN1, XYLT2, ZBTB49, ZFPL1

Column: mmc4.xlsx-Module_gene_list-V113
Genes (27): B4GALT5, CANX, CSNK1D, DAAM1, DYNC2I2, ECT2, ELMO1, FCER1G, HSPA9, IGFBP7, METTL18, MRM2, NDUFAF5, NEDD1, NEK2, NPR2, NR3C2, PACS2, PCDHB14, PIGF, PITPNB, PJA2, PLXDC2, RAP2C, RFWD3, TMEM186, ZNF623

Column: mmc4.xlsx-Module_gene_list-V114
Genes (27): ADAM18, ADAM19, ATP2A2, AVL9, BLVRB, BPTF, CADM2, DONSON, FAM219A, FAM53A, FERD3L, GIMAP6, HNRNPD, MAN2B2, MINDY3, MRPS34, OSGEP, PNKD, PPP1R12A, PRKCB, PSMD7, SPI1, SPIN3, THAP1, TIPIN, VNN2, ZNF26

Column: mmc4.xlsx-Module_gene_list-V115
Genes (24): BAG4, CDKN3, CMTM3, CTSH, CYB561D2, CYP1B1, DDR1, DENND10, DGAT2, GALNT6, GPR85, HNMT, IGF2R, KTI12, MAGED1, MOAP1, NGLY1, PDHA1, RECQL5, SFXN4, SMS, SPON1, XRCC6, ZNF557

Column: mmc4.xlsx-Module_gene_list-V116
Genes (25): COPS7B, DCXR, DDX47, EML1, ESS2, GPR160, HOXB1, ISG20L2, MLX, MRPL19, MRPS17, MRPS6, NLRP3, NUF2, PHF2, SLC30A9, SLC6A15, SNX17, STK32B, URM1, VIM, VRK2, WDFY3, ZFY, ZNF491

Column: mmc4.xlsx-Module_gene_list-V117
Genes (24): BTF3L4, CDCA2, CERS4, CHEK1, CSF1R, DNAJC8, EIF3D, FXR1, GPR87, HAUS1, HEATR1, HNRNPH3, KNSTRN, MITD1, NFKBIB, RPS6KL1, SERPINB8, SKIC3, SLC2A9, SLC39A1, SOD2, SPHK2, TBL1X, WDR27

Column: mmc4.xlsx-Module_gene_list-V118
Genes (22): ALG13, AP2A2, CCDC92, CD86, CDCA3, COPB1, CSNK1D, DYDC2, GCA, GINM1, MEF2C, NLGN1, RAE1, RBM26, SLC30A5, SLC9A8, TEX264, TFAM, TRAPPC2, UBE4B, ZNF770, ZRSR2

Column: mmc4.xlsx-Module_gene_list-V119
Genes (23): ALKBH7, ANKS1A, CDC42SE2, CORO2A, DNAAF2, DTYMK, FAM32A, FCN1, GGA3, HNRNPR, MRRF, NDUFV1, NFIL3, PDIA4, PLIN2, RELCH, ROMO1, SCPEP1, SKA3, SLC13A1, SLC44A2, TKFC, ZNF74

Column: mmc4.xlsx-Module_gene_list-V120
Genes (24): ABCD3, ADAP2, ADGRG3, ADISSP, ATOSB, AURKA, CCNK, CELSR1, CEP164, GART, KREMEN2, LEO1, LOXL3, LY96, NOSIP, SMARCD2, SNRPG, SUV39H2, TMEM101, TMEM69, TRIT1, U2AF1, UBE2I, ZNF746

Column: mmc4.xlsx-Module_gene_list-V121
Genes (23): ADRA1A, AURKB, BTK, BUB1, CDA, DCK, EEF1E1, ELP5, FAM199X, GNPTG, IGFBP4, KCTD18, MAPK9, OR1E1, PDIA6, RRM2B, S100A9, SCARB1, SIRPB2, TAF4, TMEM147, USP3, ZNF654

Column: mmc4.xlsx-Module_gene_list-V122
Genes (23): BACC1, CCPG1, CD72, CDCA5, CKAP5, GABRB1, HACD2, HLA-F, IDH3A, MDGA1, MPZL2, PPP1CC, PTPN2, S100A8, SDAD1, SHISA5, TAF1, TFEC, TIMM10B, TPRKB, TRMT2A, ZNF777, ZNF787

Column: mmc4.xlsx-Module_gene_list-V123
Genes (21): AKAP13, ATP6V1G1, BID, C8orf33, CALML4, CD180, CDC25C, CDCA8, CST3, DIS3L2, ELMOD2, MKNK1, PNISR, PRDM4, RAD54B, RFNG, RNASEH1, RPP21, SMIM19, TXNDC17, ZUP1

Column: mmc4.xlsx-Module_gene_list-V124
Genes (23): ABHD14A, ADAM28, AFF4, ALDH1A1, ATP5MG, BCAP29, BIRC2, CAMK2G, CDC25A, CRTC1, EEIG2, IL17RA, KDSR, KIAA0513, MRPL18, MRPL3, NELFCD, PCNA, PLEKHO2, RFC2, SLC30A1, TNFRSF4, TRAPPC4

Column: mmc4.xlsx-Module_gene_list-V125
Genes (23): ACAP2, ARL8B, ATN1, CAB39, CCDC120, CXADR, EIF3M, EMC4, EPB41L3, GNL3, KLC1, MAG, MCM10, NCAPH, NUTF2, PDLIM7, PDS5A, PPP1R21, PRDX4, PRKAR2B, TMEM106C, TSPYL1, UQCRB

Column: mmc4.xlsx-Module_gene_list-V126
Genes (21): ACSL1, ANKRD16, ATP6V0A2, CHLSN, CLEC4A, FAM222B, IFNAR2, MND1, MOCS2, MTMR11, NFX1, PLAAT3, PRSS36, PSMA1, PTPRC, SGO2, SUSD3, TAAR2, TEX29, TREM1, WASHC3

Column: mmc4.xlsx-Module_gene_list-V127
Genes (24): ANLN, AZI2, BCO2, CBL, CHCHD10, CSTA, CYBC1, GLG1, HHLA2, HOXA6, IKZF1, LZTS2, MCTP1, NEMF, OR10G3, PDHB, PPCS, RASA3, RTN1, SEC23IP, STIP1, TOMM40, TTI1, ZNF331

Column: mmc4.xlsx-Module_gene_list-V128
Genes (24): AHCY, ASXL1, CCZ1B, DHDDS, DTX1, GAS2L1, GPHN, IFT27, KIF18A, MANEA, MOS, NCAPG, NDUFA10, NLRP3, PCGF6, PLXNC1, PPT1, RPH3AL, RXRA, S1PR4, SLC17A6, TMA7, TRIOBP, ZNF12

Column: mmc4.xlsx-Module_gene_list-V129
Genes (18): ABL1, ARHGAP9, ASGR1, CNTNAP3, COX17, CS, KIF18B, LAGE3, MRPL16, NLRP3, SACK1F, SETD1A, SLC12A6, SLC36A4, TELO2, TMEM135, TMEM255B, WDR25

Column: mmc4.xlsx-Module_gene_list-V130
Genes (21): ADAP2, AP1AR, ASGR2, C5orf22, CEP250, CRISPLD2, DCUN1D2, DDB1, DHRS12, ICMT, MACROH2A1, MCM6, MIER1, MOB4, PGLYRP1, SF3B1, SLC6A16, SRPRA, TRAPPC6A, TUBA3E, UCHL3

Column: mmc4.xlsx-Module_gene_list-V131
Genes (21): ADCY10, AMPH, ATP6V1E2, CD69, COG3, ERCC2, FES, GLT1D1, GRN, HLA-DOA, KYAT3, LMBR1, MCM5, MRPS5, MRS2, MTX2, PRDM8, RANBP1, REXO1, RNF113A, TM9SF2

Column: mmc4.xlsx-Module_gene_list-V132
Genes (21): ADO, CDC42BPB, CEBPD, DPYD, EXOSC8, FGD4, GPR137, HCK, HLA-DOB, KCTD6, LGALS2, LSM14A, MCM4, NIPSNAP2, NPDC1, PGRMC2, RAP1B, SIN3A, SPAG9, TBC1D22A, TMEM185B
